Paper: PMC11842067
Source: Rummagene, which extracts columns of genes from supplementary tables. Genes are given as human symbols even where the study used another organism, and not in the table's order.

Column: gaaf001.nxml-Table_2-Gene_symbol
Genes (8): AMZ1, EPHA10, GPC1, IGFBP2, MLLT6, PODXL2, PPP2R5B, SPATC1L

Column: gaaf001.nxml-Table_3-Gene_symbol
Genes (6): ACSM3, FAM241B, MT2A, RAB13, SAT1, SNTG2

Column: gaaf001.nxml-Table_4-Gene_symbol
Genes (8): ANO10, AVEN, CAPRIN2, CLK4, KIAA1328, LCMT1, OLFML1, VDAC3
